Source: Rummagene, which extracts columns of genes from supplementary tables. Genes are given as human symbols even where the study used another organism, and not in the table's order.

Genes (40): VSIG4, FN1, TRPV2, MRC1, ALOX5AP, BCL2A1, FABP6, SLC2A3, TLR8, ALOX5, JAML, NRP1, TUBB6, FGR, RETN, CD86, FPR3, CA8, PARVB, ATP6V0D2, BCAT1, IGSF6, TREM2, MLKL, FTL, CCR1, PIK3AP1, CD101, CYBB, MCEMP1, CLEC5A, LAPTM5, CD163, CD53, MMP12, CLEC10A, ITGAM, TFEC, DNASE2B, FCGR2B
Column: jir-16-5647.nxml--Gene_Symbol
Caption: to classify them into two categories, including 15 confirmed genes and 26 rejected genes (**Table 2**)  Detailed Results of the Boruta and LASSO AlgorithmsALOX5ALOX5APAMICA1ATP6V0D2BCAT1BCL2A1CA8CCR1CD101CD163CD53CD86CLEC10ACLEC5ACYBBDNASE2BFABP6FCGR2BFGRFN1FPR3FTLIGSF6ITGAMLAPTM5MCEMP1MLKLMMP12MRC1NRP1PARVBPIK3AP1PRKAG2-AS1RETNSLC2A3TFECTLR8TREM2TRPV2TUBB6VSIG4

Paper: PMC10693783
